Paper: PMC4167338
Gene lists read by software from the paper's tables and supplementary files (Rummagene). Names were converted to human gene symbols, whatever the organism studied; row order is not kept.

Column: v1.xml-Table_1-Core_Regulator
Genes (25): AGO2, ATP6V1C1, AURKA, C8orf76, DCAF13, EXO1, KIF14, LSM14B, MRPL12, MYBL2, PAQR4, PEDS1, PHB1, PKMYT1, PSMD12, RPL17, SHARPIN, SLC52A2, TACO1, THSD1, TPT1, TPX2, TSEN54, UBE2C, UBE2T

Column: v1.xml-Table_2-Core_Regulator
Genes (7): EXO1, MYBL2, PAQR4, PKMYT1, TPX2, UBE2C, UBE2T
